Paper: PMC11183334
Gene lists read by software from the paper's tables and supplementary files (Rummagene). Names were converted to human gene symbols, whatever the organism studied; row order is not kept.

Column: fgene-15-1382371.nxml-TABLE_1-Acronym
Genes (22): EZH2, LYPD1, SUZ12, FIBP, EED, GPC3, MTOR, AKT2, PPP2R5D, NSD1, DNMT3A, ZBTB7A, NFIX, PROS1, SPIN4, DIS3L2, SETD2, PDGFRB, HERC1, DICER1, H1-4, RNF125

Column: fgene-15-1382371.nxml-TABLE_1-Genomic_loci
Genes (26): FIBP, RNF125, ZBTB7A, AKT2, EZH2, AKT1, SPIN4, SUZ12, NFIX, HERC1, GPC3, RASA1, DICER1, PIK3CA, PTEN, DIS3L2, H1-4, EED, DNMT3A, PPP2R5D, MTOR, SETD2, PDGFRB, ABCC9, NSD1, CHD8
